Gene lists read by software from the paper's tables and supplementary files (Rummagene). Names were converted to human gene symbols, whatever the organism studied; row order is not kept.

Genes (330): ACSL4, ACSL6, ACTG2, ADAMTS3, ADAMTS9, AGPAT4, AIF1L, AIM2, AKR1C1, AKR1E2, ALPL, ANGPTL4, ANLN, ANXA3, APCDD1L, ARHGEF4, ARL4C, BAK1, BARX1, BARX2, BCL11B, BCL2L10, BCL2L12, BEND7, BEX2, BIN1, BIRC3, BPI, BTBD3, C1QL2, C1QL4, CA6, CCDC138, CCDC150, CCDC88A, CCNJL, CD180, CD38, CDC42EP1, CDC42EP3, CDCA2, CDCA4, CDCA7, CDIN1, CDK1, CDK18, CDK6, CDK8, CDKN3, CENPE, CENPF, CENPI, CEP170, CHAC2, CHST2, CITED4, CKS2, CLCN4, CLDN10, CLDN23, CMTM7, COL9A3, CORO1C, CPNE2, CR2, CTLA4, CTSC, CWH43, CX3CL1, CXCL2, CXCL6, DCLK2, DCUN1D5, DDX11, DNAJC2, DNAJC6, DONSON, DTD1, DUOXA1, DUSP7, E2F7, E2F8, EGFL6, EGFR, ELF5, ELOVL4, EN1, ENO1, EPCAM, EPHA2, EPHB6, ERCC6L, ERRFI1, ETV3L, ETV4, FABP5, FAF1, FAM131C, FAM20C, FAM3D, FANCE, FAT2, FBXO27, FBXO32, FBXO5, FIGN, FOXC1, FOXM1, FOXN2, GATA6, GCNT2, GDPD5, GJC1, GLS, GMNN, GNAI1, GNB1L, GNG4, GPR156, GPR180, GPR19, GPR3, GPR55, GPR84, GPSM2, GSDMC, GSTP1, HAAO, HAPLN3, HAUS8, HDAC2, HJURP, HPSE, HS3ST1, HSPA14, HTATIP2, HYCC1, IFRD1, IL1B, IL1R2, IL36R, IL6, IMPA2, INCENP, ITGA6, ITGB4, ITGB8, ITM2C, JRKL, KBTBD12, KCMF1, KCNG1, KIAA1755, KIF23, KIF2C, KLRG2, LAD1, LAMA1, LAMB3, LAMC2, LAMP3, LBR, LCN2, LMNB1, LMNB2, LMO4, LNP1, LSM6, LY75, LYAR, MAGEA4, MALL, MAP4K4, MARCO, MCM4, MCM5, MET, MFHAS1, MMP12, MRAS, MRPL15, MTMR2, MYO10, NCS1, NDC80, NEIL3, NHSL1, NIPAL4, NLRC5, NMT2, NPAS2, NPM3, NRG2, NT5DC2, NUDT1, NUF2, NUS1, NXPH4, ODC1, OGFRL1, OPRK1, OPTN, ORAI1, ORM1, OSBPL3, OSR1, PABPC1, PADI2, PCBP3, PCBP4, PDHA1, PDK1, PDSS1, PEG10, PERP, PFN2, PHLDA1, PIM1, PKP1, PLA2G2D, PLA2G7, PLD1, PLEKHG6, PLK1, PLXNA1, PNRC1, POP1, POPDC3, POU2AF1, PPP1CB, PPP1R1B, PREP, PRF1, PRKCA, PRKCQ, PRKD3, PRNP, PRSS3, PSIP1, PTCH1, PTDSS1, PTPN14, PTPRK, PTTG1, PTX3, RAP2A, RAP2B, RASGEF1C, RCAN1, RCC2, RCSD1, RGN, RGS2, RHBDL2, RHEB, RIN3, RIPK2, RND3, RNF145, RPS7, RRAS2, RRP1, RSU1, RTKN2, SCARB1, SCHIP1, SCPEP1, SEL1L3, SEMA5B, SERBP1, SERPINB2, SERPINB5, SERPINE2, SF3B3, SFRP1, SH2B2, SIM2, SIRPA, SIX2, SKP2, SLC15A2, SLC25A37, SLC2A12, SLC34A2, SMOX, SNRPA, SNRPA1, SOD2, SOD3, SOX9, SPC24, SPC25, SPHK1, ST8SIA1, TACC3, TBPL1, TCOF1, TFCP2L1, TFDP1, TGFA, THOC5, TM4SF1, TMEM38A, TMEM39B, TMEM71, TNFRSF10D, TNFRSF11A, TOMM5, TP53BP2, TRDMT1, TRMT11, TRPV4, TTC7A, TTYH1, TTYH3, TUBA4A, UBASH3B, UBE2E3, UBE2T, UCHL1, UGP2, UPP1, USP6NL, VEPH1, VIT, WIF1, WNT5B, ZBED2, ZNF286A, ZNF300
Column: 41467_2021_22445_MOESM4_ESM.xlsx-Supplementary_Data_2-Unnamed_12
Caption: genes whose functions were associated with hallmark biological capabilities (or cancer hallmarks) during tumor development10,**2**  Supplementary Data 2

Genes (96): ARGFX, BACH1, BARX2, CEBPB, CEBPE, CEBPG, CREB3L1, CREB3L4, DMRT3, EBF1, EBF3, ESRRA, ESRRB, FIGLA, FOSL2, GATA1, GATA3, GATA6, GLI2, GLI3, HIF1A, HNF4A, HNF4G, IRF1, IRF3, IRF4, KLF10, KLF17, KLF2, KLF3, KLF4, KLF5, KLF6, KLF9, LMX1B, MAFK, MAZ, MITF, MNX1, MSC, MXI1, NFYB, NKX2-2, NKX2-5, NR2C1, NR2F1, NR2F2, NR4A2, OTX2, PBX1, PBX3, PITX1, PITX2, POU4F3, PPARG, PRDM4, RBPJ, REL, RELA, RORA, RORB, RUNX1, SCRT1, SCRT2, SNAI3, SOX12, SOX14, SP1, SP3, SP4, SPI1, TCF7, TFAP2A, TFE3, TFEB, TFEC, USF1, USF2, VDR, YY1, ZBTB6, ZBTB7B, ZIC1, ZIC4, ZKSCAN1, ZKSCAN5, ZNF135, ZNF148, ZNF16, ZNF263, ZNF274, ZNF317, ZNF460, ZNF652, ZNF684, ZNF740
Column: 41467_2021_22445_MOESM5_ESM.xlsx-e1-Unnamed_1
Caption: such as JQ1 have shown promising anticancer potential in various types of cancer including TNBC**3**  Supplementary Data 3

Genes (162): BACH1, BACH2, BATF, BATF3, DMRTA2, DPRX, E2F6, EGR4, EOMES, ESR1, ESR2, ESRRA, ESRRB, FOS, FOSL1, FOSL2, FOXA1, FOXA2, FOXA3, FOXB1, FOXD1, FOXG1, FOXH1, FOXI1, FOXK1, FOXK2, FOXL1, FOXO3, FOXO4, FOXP1, FOXP2, FOXP3, GFI1, GRHL1, GSX2, HAND2, HNF4A, HNF4G, HOXA10, HOXA13, HOXB13, HOXB4, HOXC4, HOXD13, HSF1, HSF2, HSF4, IRF1, IRF2, IRF4, IRF5, IRF7, IRF8, IRF9, JDP2, JUNB, JUND, KLF11, KLF15, KLF17, KLF2, KLF3, KLF5, KLF6, LEF1, MAF, MAFA, MAFF, MAFG, MAFK, MAZ, MEF2A, MEF2B, MEF2C, MEF2D, MEIS1, MEIS2, MEIS3, MGA, MSC, MYF5, MYOD1, MYOG, NEUROD1, NEUROG2, NFAT5, NFATC2, NFE2, NFE2L1, NFIA, NFIX, NKX2-2, NKX6-3, NR1I3, NR2C1, NR2C2, NR2F1, NR2F2, NR4A2, NR5A1, NR6A1, NRL, ONECUT1, OSR2, PBX1, PBX3, PKNOX1, PKNOX2, POU2F1, POU2F2, POU2F3, POU3F1, POU3F2, POU3F3, POU3F4, POU5F1, PPARD, PPARG, REST, RFX1, RFX3, RORA, RXRB, RXRG, SOX13, SOX2, SP1, SP2, SP3, SP9, SREBF1, SREBF2, STAT3, TBR1, TBX1, TBX15, TBX18, TBX2, TBX20, TBX21, TBX3, TBX4, TBX5, TBX6, TEAD2, TFCP2, TFDP1, THAP11, THRB, TWIST1, VDR, ZBTB26, ZBTB7C, ZKSCAN5, ZNF148, ZNF24, ZNF263, ZNF341, ZNF384, ZNF449, ZNF684, ZNF740
Column: 41467_2021_22445_MOESM5_ESM.xlsx-e2-Unnamed_1
Caption: such as JQ1 have shown promising anticancer potential in various types of cancer including TNBC**3**  Supplementary Data 3

Genes (66): ATOH7, BACH2, BARX2, E2F8, FOSL1, FOXA1, FOXA2, FOXA3, FOXB1, FOXC1, FOXC2, FOXD2, FOXF2, FOXP1, GLI2, GLI3, GSC2, HAND2, HESX1, HIF1A, HMBOX1, IKZF1, IRF1, IRF3, ISL2, JDP2, JUNB, JUND, KLF2, KLF4, LBX1, LEF1, LHX6, MXI1, NEUROD1, NEUROG2, NFAT5, NFATC2, NFIX, NKX2-3, NR1I2, NR1I3, NR3C1, NR3C2, OTX2, POU6F1, POU6F2, PRRX2, REST, RHOXF1, RUNX3, RXRB, SIX1, SREBF1, SREBF2, TBX19, TCF7, TCF7L1, TCF7L2, VAX1, VSX1, VSX2, ZBTB32, ZNF136, ZNF317, ZNF449
Column: 41467_2021_22445_MOESM5_ESM.xlsx-e3-Unnamed_1
Caption: such as JQ1 have shown promising anticancer potential in various types of cancer including TNBC**3**  Supplementary Data 3

Genes (45): BACH1, BACH2, BATF, BATF3, ETS1, ETS2, FOS, FOSL1, FOSL2, ISL2, JDP2, JUNB, JUND, MEIS2, MEIS3, MYOD1, NFE2, NKX2-3, NKX2-5, NR2C2, OSR1, PBX3, PKNOX2, POU6F2, RBPJ, RFX1, RFX3, SNAI2, SNAI3, SP1, SP4, SPDEF, TGIF1, TGIF2LX, TGIF2LY, THAP11, TP53, TWIST1, ZBTB32, ZEB1, ZNF135, ZNF143, ZNF460, ZNF684, ZNF75D
Column: 41467_2021_22445_MOESM5_ESM.xlsx-e4-Unnamed_1
Caption: such as JQ1 have shown promising anticancer potential in various types of cancer including TNBC**3**  Supplementary Data 3

Genes (39): ATF2, ATF7, CREB1, CREM, EHF, ELF1, ELF3, GSC, GSC2, HOXB13, JUN, MEF2A, MEF2B, MEF2C, MTF1, NFKB1, NR1H4, OSR2, OTX1, OTX2, PITX1, PITX2, PITX3, REL, RELA, RELB, RHOXF1, RUNX1, RUNX2, RUNX3, SPI1, SPIB, TP63, TP73, ZKSCAN1, ZKSCAN5, ZNF274, ZNF384, ZNF410
Column: 41467_2021_22445_MOESM5_ESM.xlsx-e5-Unnamed_1
Caption: such as JQ1 have shown promising anticancer potential in various types of cancer including TNBC**3**  Supplementary Data 3

Paper: PMC8046763
